Paper: PMC12133467
Gene lists read by software from the paper's tables and supplementary files (Rummagene). Names were converted to human gene symbols, whatever the organism studied; row order is not kept.

Column: fphar-16-1564124.nxml-TABLE_2-Gene
Genes (20): HFE, HLA-DRA, HLA-F, HLA-DPA1, HLA-DRB1, HLA-DQA1, HLA-DMB, HLA-A, HLA-B, HLA-E, HLA-DPB1, HLA-C, HLA-DRB4, HLA-DRB5, HLA-DMA, HLA-DOA, HLA-DQB1, HLA-DOB, HLA-DRB3, HLA-G
